Paper: PMC13501852
Gene lists read by software from the paper's tables and supplementary files (Rummagene). Names were converted to human gene symbols, whatever the organism studied; row order is not kept.

Column: 12711_2026_1076_MOESM6_ESM.xlsx-Sheet2-SYMBOL
Genes (11): ACAN, APOA1, APOA4, APOA5, APOC3, BUD13, GPATCH2, HAPLN3, NPR3, TARS1, ZPR1

Column: 12711_2026_1076_MOESM6_ESM.xlsx-Sheet2-HGNC_ID
Genes (8): ACAN, APOA5, BUD13, GPATCH2, HAPLN3, NPR3, TARS1, ZPR1

Column: 12711_2026_1076_MOESM11_ESM.xlsx-Sheet1-Transcription_factors
Genes (33): CTCF, EOMES, GCM2, HMGA1, HMX3, MAFF, MEF2A, MEF2B, MEF2C, MEF2D, MEIS2, MEIS3, MLXIP, ONECUT1, ONECUT3, RBPJ, SCRT1, SOX18, TBR1, TBX18, TBX19, TBX2, TBX20, TBX21, TBX3, TBX6, TWIST1, ZBTB26, ZNF136, ZNF157, ZNF274, ZNF551, ZNF680
